Paper: PMC8032674
Gene lists read by software from the paper's tables and supplementary files (Rummagene). Names were converted to human gene symbols, whatever the organism studied; row order is not kept.

Column: 41598_2021_Article_87475.nxml--Sample
Caption: the voids present in Nb3Sn RRP wires. Two types of wire configurations were investigated: **1**  Summary of samples characteristics, Residual Resistivity Ratio (RRR) and Cu void fractionS20S21S19S25S26
Genes (5): RPS19 RPS20 RPS21 RPS25 RPS26
